Gene lists read by software from the paper's tables and supplementary files (Rummagene). Names were converted to human gene symbols, whatever the organism studied; row order is not kept.

Genes (5): MT-CO3, MT-CO1, MT-ND4L, MT-ND5, MT-ATP6
Column: v1.xml-Table_3-Gene

Paper: PMC3271167
